Paper: PMC9221083
Gene lists read by software from the paper's tables and supplementary files (Rummagene). Names were converted to human gene symbols, whatever the organism studied; row order is not kept.

Column: brainsci-12-00690.nxml--Unnamed_0
Caption: intersection with these 2058 targets and finally six DEPs were found, as shown in **Table 6**  The six potential targets of stemazole combined with diseases databasesCASP2PRKACAFN1SLC7A5RAB3ASP1
Genes (24): ASNS, CCN1, EHD1, EIF4H, FN1, GNG7, GPT2, LOXL2, LTBP1, MICAL1, MT1E, MT1F, MTHFD2, MTM1, MYH10, PLCB3, PRKACA, PSAT1, RAB3A, RWDD4, SHMT2, SLC7A5, SNX1, SP1

Column: brainsci-12-00690.nxml--Symbol
Caption: intersection with these 2058 targets and finally six DEPs were found, as shown in **Table 6**  The six potential targets of stemazole combined with diseases databasesCASP2PRKACAFN1SLC7A5RAB3ASP1
Genes (6): CASP2, FN1, PRKACA, RAB3A, SLC7A5, SP1
